Paper: PMC11151568
Gene lists read by software from the paper's tables and supplementary files (Rummagene). Names were converted to human gene symbols, whatever the organism studied; row order is not kept.

Column: 12906_2024_Article_4516.nxml-Table_1-Symbol
Genes (30): AGT, BCL2L1, CCL2, CCND1, CD34, CDK4, CDKN1A, ERBB2, ESR1, FOXO3, GSK3B, HIF1A, IGF1, IL10, IL4, JAK2, MAPK14, MTOR, NFKB1, PDGFRB, PGR, PIK3R1, PPARG, PTEN, PTGS2, SIRT1, SRC, STAT3, TLR4, TNF
